Source: Rummagene, which extracts columns of genes from supplementary tables. Genes are given as human symbols even where the study used another organism, and not in the table's order.

Genes (1134): A2M, AADAC, ABCA12, ABHD6, ABL1, ACBD5, ACE2, ACSL3, ACSM2B, ACTA1, ACTC1, ACTN2, ACVR1C, ADAM30, ADAMTS1, ADCY1, ADCY2, ADCY3, ADCY9, ADGRB3, ADGRE2, ADGRF5, ADGRV1, ADH7, ADIPOQ, ADIPOR1, ADORA1, ADPRH, ADRA1A, ADRB3, AGER, AGO1, AGO2, AGO3, AGT, AGTR2, AHR, AHSG, AKAP6, AKIRIN1, AKR1C2, AKT1, ALDH1A2, ALDOC, ALKAL1, AMBN, ANG, ANKH, ANKIB1, ANKZF1, ANXA1, AP2B1, APC, APOA1, APOB, APOBEC1, APOBEC3A, APOBEC3G, APOC1, APOC3, APOD, APOE, APOM, APP, ARF1, ARF6, ARHGAP33, ARHGAP4, ARHGAP6, ARHGDIA, ARID2, ARID5A, ARIH1, ARL8B, ARPIN, ARPP19, ARRB2, ART5, ASB6, ASCL1, ASIC5, ASL, ASNS, ASPA, ASXL1, ATF2, ATM, ATOH1, ATP13A2, ATP1A3, ATP1B3, ATP4B, ATP5MC3, ATP6V0E1, ATRX, AXIN1, AXL, AZGP1, AZIN2, B3GALT6, B4GALT1, B4GALT6, BABAM2, BAG2, BAK1, BAMBI, BAP1, BAX, BBS4, BBS5, BCL2L1, BCL6, BIRC6, BLOC1S1, BLOC1S6, BMP4, BMP6, BMP7, BOC, BRAF, BRD7, BSG, BTC, BTNL9, C1QBP, C1QTNF1, C3AR1, CACNA1G, CADM1, CALR, CAMK2A, CAMK4, CAPN10, CARTPT, CASK, CASP14, CASP3, CASP8, CASR, CATSPERD, CATSPERG, CBLN1, CCL1, CCL20, CCL3, CCND1, CCNE2, CCR1, CD109, CD1C, CD1D, CD200, CD28, CD300A, CD36, CD3E, CD4, CD40, CD44, CD46, CD55, CD74, CDC20, CDC25B, CDC42EP1, CDC42EP4, CDC45, CDC73, CDK5R1, CDK5RAP2, CELF3, CELSR2, CEP43, CEP55, CFH, CGA, CH25H, CHCHD10, CHD8, CHI3L1, CHMP4B, CHRM3, CHRNA1, CHRNA7, CHRNB3, CHSY1, CLASP1, CLC, CLCF1, CLCN5, CLDN18, CLEC4A, CLIP1, CLSTN1, CLTC, CLU, CNOT1, CNOT6, CNOT8, CNOT9, CNTF, CNTN4, CNTN5, COL14A1, COL6A3, COL8A2, COMT, COX15, COX7A1, CPE, CPLX3, CPNE5, CPSF1, CPT1A, CR1, CRHR1, CRKL, CRTAC1, CRTC2, CST5, CTCFL, CTDP1, CTNNB1, CTSB, CTSG, CTSH, CUL1, CUL4A, CX3CL1, CX3CR1, CXADR, CYFIP1, CYFIP2, CYP19A1, CYP27A1, CYP3A4, DAB1, DAB2IP, DAG1, DBN1, DBNL, DCBLD2, DCD, DCHS1, DDC, DDR1, DDX25, DDX3X, DDX5, DDX54, DDX6, DECR1, DEFB1, DEFB103B, DEK, DFFA, DGKD, DGKQ, DGUOK, DHPS, DHRS3, DIO2, DKK1, DKK2, DLG2, DLG3, DLL1, DMAP1, DMC1, DMD, DMPK, DMRT1, DMTN, DNAJA3, DNAJB4, DNASE1, DNM1, DNM2, DNMT3L, DOK1, DPF2, DPM2, DPYSL2, DPYSL3, DRD1, DRD2, DRD3, DRD4, DRGX, DROSHA, DTX1, DUS2, DUSP1, DUSP10, DUSP3, DVL1, DVL2, DYNC1H1, DYNC1I1, E2F1, ECM1, EDN1, EDN2, EDNRB, EGF, EGFR, EGLN1, EHD3, EIF2B4, EIF4B, EIF4EBP2, EIF6, ELAPOR1, ELF1, ELMOD2, ELN, ELP3, ENO1, ENPP3, ENTPD4, EOMES, EP300, EPHA1, EPHA2, EPHA6, EPHB2, EPHB6, ERBB2, ERBB4, ERCC1, ERN1, ERO1A, ESPL1, ETFBKMT, EVX1, EXOC1, EYA2, EYA3, EYA4, F10, F11, F2R, F2RL1, FABP1, FADD, FAM107A, FAM111A, FAM3A, FASN, FCGR2B, FCRL3, FER, FES, FGD2, FGD5, FGF2, FGF8, FGFBP1, FHL1, FKBP1B, FKBPL, FLNA, FOLR1, FOLR2, FOS, FOXG1, FOXO3, FOXO4, FOXP3, FSHB, FSHR, FTSJ1, FUT7, FZR1, G6PD, GAB1, GABRR2, GAD2, GADD45A, GAL3ST1, GALR2, GAMT, GAPDH, GAS6, GATA3, GCNT2, GDF1, GDF15, GDF7, GFAP, GH1, GHR, GHRH, GJB2, GLI1, GLP1R, GLRA2, GLRA3, GLS2, GLUD2, GLYATL2, GMFB, GMNN, GNA12, GNAI2, GNAI3, GNAT1, GNGT2, GNRH1, GOLGA2, GOLGA8K, GP1BB, GPIHBP1, GPR17, GPR37L1, GPX1, GRAMD4, GRB14, GRHL2, GRHL3, GRIA3, GRIN2C, GSC, GSK3A, GSN, GSS, GTF2F1, GTF3C5, GUCA1B, GUCA2B, GULP1, H3-3A, H3C1, H3C10, HACL1, HAS1, HAUS2, HCK, HCRTR2, HDAC1, HDAC2, HDAC4, HDAC7, HES5, HGF, HHLA2, HIF1A, HIF3A, HIPK1, HIPK2, HJURP, HLA-DOA, HMGB1, HMGB2, HNRNPA1, HNRNPAB, HOMER1, HOMER2, HOXA3, HOXA5, HOXA6, HRG, HRH4, HS3ST6, HSD17B1, HSD17B3, HSP90AA1, HSP90AB1, HSPA1A, HSPA8, HSPB1, HTATIP2, HTR1B, HTR2A, HTR2B, HTRA1, HYAL3, ICAM1, ID4, IFIH1, IFNA8, IFNAR2, IFT25, IGF1R, IGF2, IKBIP, IL11, IL13, IL18R1, IL1A, IL1RAPL1, IL23A, IL23R, IL4, IL6, IL6R, IL7R, ILK, ING2, INHA, INPP5A, INPP5B, INPP5K, INPPL1, INS, INSIG1, IQSEC2, IRAK1, IRAK3, IRF3, IRS1, ITGA6, ITGAL, ITGB1, ITGB1BP1, ITPR3, IWS1, JAK2, JAK3, JAM3, JMJD6, JPH2, KANK1, KANK2, KASH5, KAT7, KCNA1, KCNB1, KCNE2, KCNJ10, KCNMB3, KCNRG, KCTD1, KCTD11, KDM3A, KHDC4, KIF13A, KIF20B, KIF2A, KIF2B, KIT, KLF14, KLK13, KLK6, KPNA4, KRT18, KRT8, KRTAP13-2, LAMA5, LAMP3, LARP4B, LCN2, LDOC1, LEP, LGMN, LHX4, LHX5, LILRB4, LIPG, LMO1, LPAR1, LRAT, LRGUK, LRP1, LRPAP1, LRRK2, LSS, LUZP4, LYN, MAFB, MAGEA3, MAGEF1, MALSU1, MALT1, MAML1, MAML3, MAN1B1, MAP1B, MAP2K1, MAP2K5, MAP3K9, MAP4K1, MAPK1, MAPK14, MAPK3, MAPK7, MAPT, MB, MBD6, MCL1, MCPH1, MDH2, MDM2, MEGF8, MEIOC, MEN1, MEOX2, MESP1, MET, METTL21C, MFN2, MICB, MID1IP1, MIER3, MLKL, MLYCD, MMP14, MMP2, MNS1, MOGAT3, MPO, MRAP, MRPL17, MRPL22, MRPL35, MRPL40, MRRF, MSH2, MST1, MSTN, MT1HL1, MT3, MTAP, MTMR2, MTNR1B, MTOR, MTPN, MUC4, MUCL1, MYF5, MYO10, MYO16, MYO5A, MYOC, MYOD1, MYOZ2, NAF1, NAP1L1, NAPA, NAPB, NBL1, NCBP3, NCF1, NCOA1, NCS1, NDE1, NDNF, NDRG4, NDUFA10, NDUFB8, NDUFS7, NECTIN2, NEDD4L, NEFL, NES, NEUROD2, NFATC4, NFE2L2, NFIB, NFIL3, NFKBIA, NFU1, NINL, NKD2, NKX2-1, NKX2-5, NKX2-6, NKX3-1, NKX6-2, NLGN3, NLRP7, NME2, NME3, NMNAT3, NNAT, NOL12, NOP2, NOTCH1, NOX1, NPFF, NPPA, NPPC, NPR2, NPRL3, NQO2, NR1D1, NR1D2, NR5A1, NRAS, NRG1, NRP1, NSD1, NSG2, NSL1, NTF3, NTNG2, NTRK2, NUCB1, NUMB, NUP155, NUP62, NUP88, NXF2B, NXN, OAS2, OAT, OCSTAMP, OGG1, OMG, OPHN1, OR10X1, OR13F1, OR2AG1, OR52R1, OR8I2, OR8J1, OR8K3, OR8K5, OSGEPL1, OSM, OSR1, OTUD4, OVGP1, P2RX3, P2RX7, P2RY1, P2RY10, P2RY6, P3H4, PABIR1, PACSIN2, PAFAH1B1, PAG1, PAGR1, PAK1, PAM, PARP4, PAX2, PCDHB11, PCM1, PDGFA, PDGFB, PDGFRB, PDHA2, PDXP, PDZD7, PDZRN3, PEA15, PERP, PEX2, PFKFB4, PFN1, PGAM2, PGAP3, PGLYRP1, PGLYRP4, PHF23, PIGT, PIH1D1, PIK3C2A, PIK3R1, PIKFYVE, PINK1, PIP4K2B, PKLR, PKN1, PLA2G5, PLAAT5, PLAUR, PLCB1, PLK4, PLPPR5, PLTP, PLXNA2, PLXNA4, PMAIP1, PMPCA, PNLIPRP2, POLDIP2, POLR2G, POT1, POU3F4, PPARA, PPARG, PPARGC1B, PPM1B, PPP1R3B, PPP1R3E, PPP1R9B, PPP2R2B, PPP3CB, PPP3R1, PRDM9, PRDX2, PRKAA2, PRKACA, PRKAG2, PRKAR1A, PRKAR2B, PRKCB, PRKD2, PRKG2, PRMT2, PROC, PRPF40A, PSMA1, PSMA8, PSMB10, PSMB11, PSMB3, PSMC3, PSMC5, PSMD13, PSMD5, PSMD8, PSMD9, PSME1, PTEN, PTPN2, PTPN9, PTPRC, PTPRD, PTPRN, PUM2, PVR, PYCR2, PYHIN1, QDPR, RAB31, RAB8A, RABL2B, RAC1, RAD17, RAD23B, RAF1, RANBP17, RAP2A, RAPGEF1, RARA, RARG, RBPMS, RBX1, RC3H1, RC3H2, RCC2, RDX, REG1A, RELA, RET, RFC5, RGN, RHBDF1, RHOA, RHOBTB1, RHOH, RHOQ, RHOU, RIF1, RIMS1, RINT1, RIPK1, RIPK3, RMI1, RNASEL, RNF125, RNF139, RNF157, RNF26, ROBO1, ROCK1, RPL10L, RPL17, RPL24, RPL26, RPL32, RPS13, RPS25, RPS29, RPS6KA6, RPS6KB1, RPTN, RRAGA, RS1, RSPO3, RUNDC3A, RYR3, S100A10, S1PR3, SAA1, SALL1, SALL2, SAR1A, SCAMP1, SCAP, SCG2, SCIN, SCN4B, SCNN1G, SCP2D1, SCRIB, SDC1, SEC13, SEC31A, SELENOS, SEMA4C, SEMA4D, SEMA5A, SEMA5B, SEMG1, SEPHS2, SERAC1, SERPINE1, SESN2, SET, SETD1B, SETD2, SETD3, SFRP2, SFTPD, SH3GL1, SHH, SHMT2, SHTN1, SIN3A, SIRPA, SIRT1, SLC11A1, SLC12A8, SLC17A8, SLC25A26, SLC26A3, SLC30A2, SLC34A3, SLC35B3, SLC35D1, SLC4A10, SLC66A2, SLC6A12, SLC6A13, SLC6A14, SLC6A3, SLC9B2, SLIT2, SMAD3, SMAD4, SMAD7, SMARCA4, SMC3, SMC6, SMPD1, SMPD3, SMR3B, SMYD3, SNAI2, SNAP91, SNF8, SNORC, SNTA1, SOCS5, SOD1, SON, SOST, SOX11, SOX3, SOX8, SPART, SPDL1, SPICE1, SPINK5, SPINT1, SPN, SPOCD1, SPPL3, SPRY4, SPTBN2, SPTBN4, SRC, SRI, SRSF5, SRSF6, SSH3, ST3GAL3, ST8SIA2, STAC2, STAT5A, STAT5B, STC1, STK17A, STK26, STK3, STK39, STK4, STMND1, STOX1, STXBP3, STYXL1, SULF2, SULT1A3, SYNJ1, SYT12, SYT2, TAC1, TAF1, TAF1B, TAF8, TAF9B, TAL1, TBC1D20, TBC1D7, TBC1D9, TCAF2, TCN1, TEK, TENT4B, TERF2IP, TESC, TFAP4, TFCP2L1, TFDP1, TFF3, TFIP11, TGFB1, TGFBR2, TGFBR3, TGM1, TH, THBS1, THNSL2, THRAP3, THRSP, TIAM1, TICAM2, TIPE2, TIPIN, TLK2, TLR1, TLR2, TLR9, TMBIM6, TMEM37, TNFRSF1A, TNFRSF1B, TNFSF14, TNIP2, TNNI3K, TOP2A, TP63, TP73, TPM4, TPR, TRAFD1, TRIL, TRIM25, TRIM40, TRIM63, TRIOBP, TRIP12, TRPM1, TRPM2, TRPM4, TRPV1, TRPV2, TRPV4, TSLIG3A, TSPO, TSPY3, TTN, TUBB8, UBA52, UBE2S, UBP1, UBQLN2, UBR2, UBXN2B, UCP1, UFD1, UGT2B15, UIMC1, UPF1, UPP2, UQCRFS1, USH1G, USP16, USP30, USP9X, VAMP2, VAMP8, VAX2, VCP, VDR, VEGFA, VGLL2, VIL1, VLDLR, VMA12, VPS16, VPS35, VPS4B, WASHC2C, WBP2, WDHD1, WDR35, WDR5, WEE2, WNK1, WNT10B, WNT11, WNT2B, WNT4, WT1, WWC2, WWTR1, XRCC1, XRCC2, YBEY, YBX2, YES1, YTHDF2, YWHAB, YWHAH, ZBTB16, ZBTB7A, ZC3H10, ZEB2, ZFYVE27, ZMYND8, ZNF268, ZNF366, ZNF580, ZNF609, ZNF653, ZNF683, ZNF830, ZPR1
Column: bt-30-1-98-supple2.xlsx-GO_BP-Unnamed_102

Genes (1100): A2M, AACS, AAMP, ABCC1, ABCG1, ABHD3, ABHD6, ABI3BP, ABL1, ABRA, ACE2, ACOT11, ACSBG1, ACSL3, ACSM4, ACTN2, ACVR1, ACVR2A, ADAM29, ADAMTS14, ADCY5, ADCY8, ADCYAP1, ADGRG3, ADGRG6, ADIPOQ, ADIPOR1, ADM, ADNP2, ADORA1, ADORA2B, ADRA1A, ADSS1, AFF3, AFG2A, AGAP3, AGER, AGO4, AGT, AGTR1, AIF1, AKAP6, AKT1, ALDH3B1, ALK, AMER1, AMIGO3, AMT, ANAPC2, ANK3, ANKH, ANKRD1, ANKRD11, ANKRD54, ANXA2, AP4B1, APC, APLP1, APOA1, APOBEC3F, APOE, APOL1, APP, APPL2, AQP1, AQP11, ARAF, ARHGAP33, ARHGAP6, ARHGDIB, ARHGEF2, ARL13B, ARL2, ARL6IP1, ARRB1, ARRB2, ARTN, ASB7, ASPSCR1, ASTN1, ATF3, ATF4, ATF7IP, ATG14, ATG5, ATP1A2, ATP1A4, ATP5ME, ATP6V1E2, ATP7A, ATRX, AVP, B3GNT7, B4GALT5, B4GAT1, BAG3, BAG4, BAIAP3, BAK1, BAX, BBS5, BCHE, BCL2, BCL2L1, BCL3, BCL6, BCR, BDKRB1, BEST3, BEX3, BMAL1, BMPR1A, BORA, BRAF, BRCA1, BRCC3, BST1, BTC, C1QTNF2, C3, C5AR1, CACYBP, CADPS, CALB1, CANT1, CAPN3, CARD9, CARTPT, CASR, CATSPER3, CAV1, CAV2, CBL, CBLN1, CCBE1, CCDC63, CCDC66, CCDC85B, CCK, CCL11, CCL19, CCL21, CCL3, CCN2, CCN3, CCNB1, CCNQ, CCR1, CCT6A, CCT8, CD1D, CD1E, CD36, CD3G, CD80, CDC14C, CDC25C, CDC27, CDC40, CDC42EP3, CDC42EP4, CDC42EP5, CDC7, CDCA2, CDK1, CDK5R1, CDKL3, CEACAM1, CEBPB, CELSR1, CELSR3, CEP131, CER1, CFHR1, CFLAR, CFTR, CHEK2, CHMP1B, CHMP2B, CHMP3, CHMP4A, CHN1, CHP1, CHRNA2, CHRNB4, CISH, CLCN6, CLDN4, CLEC4D, CLEC4G, CLIC1, CLSPN, CNOT7, CNOT8, CNTFR, CNTNAP1, COL16A1, COL21A1, COL3A1, COL5A1, COL7A1, COMT, COPG2, CORO1A, CORO1C, COX7A2, CPAMD8, CPNE9, CPT1B, CR2, CREB1, CRH, CRIP1, CRTC3, CRY1, CSF1R, CSF2, CSNK1A1L, CST1, CTCFL, CTHRC1, CTNNB1, CTNND1, CTSG, CTSH, CTSK, CTSS, CX3CR1, CXADR, CXCL10, CXCR2, CYB5B, CYFIP1, CYLD, CYP27B1, CYP51A1, CYP7A1, DAB2IP, DACT1, DACT2, DAG1, DAXX, DCC, DCN, DCSTAMP, DDIT3, DDR2, DECR2, DEFB118, DET1, DHRS3, DHX36, DHX58, DHX8, DHX9, DIO2, DIO3, DLG3, DLG4, DLGAP5, DMC1, DNASE1L1, DNM2, DNMT1, DNMT3B, DOCK2, DOCK4, DPCD, DPM3, DRD2, DRD3, DRD4, DRD5, DSP, DTX3L, DUSP10, DUSP12, DUSP2, DVL2, DVL3, DYNC1H1, DYRK1A, DYRK2, E2F1, E2F7, ECM2, ECSCR, ECT2L, EDN1, EDN3, EEF1A1, EEF1E1, EGFR, EGR1, EGR3, EIF1AX, EIF2AK2, EIF2AK4, EIF2B3, EIF4E, EIF4G1, EIF5, ELANE, ELF2, ELK3, ELOVL4, ELOVL5, EMILIN1, ENGASE, ENHO, ENPP2, EPHA2, EPHA3, EPHB2, EPPIN, ERBB2, ERBB4, ERCC1, ERCC2, ERCC3, ERCC6, ERLIN2, ESRRB, EXOC8, EXOSC5, EXOSC6, EXT1, EYA1, EZH2, EZR, F11, F12, F2RL1, FABP2, FAM107A, FAM20C, FANCD2, FANCG, FAP, FBP1, FBXL7, FBXW7, FCER1G, FDX1, FES, FEZF2, FGA, FGF10, FGF4, FGF7, FGF9, FKBP1A, FLCN, FLNA, FLNB, FLT4, FMR1, FOS, FOXC2, FOXL1, FOXN3, FRG1, FSCN1, FSHB, FUOM, FUT7, FUT8, FXN, G6PC1, GADD45G, GALNTL5, GALR2, GAR1, GAS6, GATA4, GBP5, GCC2, GDA, GDF15, GDF2, GDF3, GDNF, GEN1, GFI1, GHR, GHRHR, GHRL, GJB2, GJB6, GLG1, GLP1R, GLUL, GM2A, GNA15, GNAI2, GNAT2, GNG3, GOLGA2, GOLGA6C, GOSR2, GP5, GPR179, GPR18, GPSM1, GRB2, GRHL1, GRIA4, GRIPAP1, GSDME, GSK3A, GSK3B, GSTK1, GSTM2, GTF2H2, GTF3C4, GUCY1A1, GUCY2F, H3-3B, H3C1, H3C2, H3C4, H4C15, HADH, HARBI1, HDAC1, HDGF, HECW1, HEMK2, HES1, HEXIM1, HEY2, HGF, HHIP, HIPK2, HIRA, HLA-DPA1, HMGB1, HMGB3, HNRNPA0, HNRNPA1, HNRNPL, HOXA11, HOXA4, HOXA5, HOXA7, HPGDS, HRH1, HRH3, HSD17B12, HSD17B3, HSD17B4, HSP90AA1, HSPA1A, HSPA1B, HTR2A, HTR3A, HTRA2, HYAL1, IAPP, ICAM1, ID1, IDH1, IDO1, IFNA10, IFNB1, IGFBP1, IKBKE, IL10, IL17RA, IL18RAP, IL1B, IL1RAPL1, IL20, IL21, IL27, IL33, IL36B, IL4R, IL6R, IMMP2L, IMPACT, INHA, INHBA, INPP5B, INPP5F, INPP5K, INS, INSIG1, INVS, IP6K3, IQGAP1, IRAK2, IRAK3, IREB2, IRF3, IRS1, ITGA3, ITGA6, ITGAM, ITPKA, ITPKB, IWS1, JAG1, JAK2, JCHAIN, JTB, JUP, KANK1, KAT6A, KATNA1, KCNB1, KCNC2, KCNE1, KCNH4, KCNIP3, KCNJ11, KCTD6, KDF1, KDM1B, KDM4C, KDM4D, KIF3C, KITLG, KLF15, KLF4, KLHL40, KLK5, KMT2A, KMT2B, KPNA5, KRT9, KRTAP13-3, LAMB3, LBH, LCAT, LDHA, LEF1, LEP, LGALS1, LILRA4, LILRA5, LILRB4, LIMS1, LIN7B, LMBR1, LMO3, LNPK, LOC102724197, LY9, LYN, LYPLA2, MAEL, MAFB, MAFF, MAG, MAGED1, MALT1, MAN1A2, MAP2, MAP2K7, MAP3K10, MAP3K13, MAP3K2, MAP3K9, MAPK1, MAPK13, MAPK14, MAPK15, MAPK3, MAPK8, MAPT, MARK2, MARVELD1, MAS1, MCHR1, MDFIC, MDGA1, MDM2, MDM4, MECP2, MEGF8, MEN1, MEPE, MESP2, MET, MGAT4D, MIA3, MID1IP1, MIF, MIGA2, MLLT3, MLST8, MMD2, MMP19, MMP9, MMRN2, MNS1, MOS, MPC2, MRM3, MRNIP, MRPL33, MRPL38, MSTO1, MT1HL1, MT3, MT4, MTMR2, MTPN, MUC6, MUC7, MUL1, MUS81, MUSTN1, MYB, MYC, MYDGF, MYF6, MYLIP, MYLK3, MYOZ1, MYOZ2, MYSM1, MZB1, NAB1, NALF1, NANOG, NAP1L2, NAPEPLD, NASP, NBEAL2, NBL1, NCDN, NCK1, NCK2, NCKAP1L, NCOA5, NDN, NDNF, NDUFAB1, NDUFB9, NECTIN2, NEUROD1, NF1, NGEF, NGFR, NHLRC1, NIPBL, NKD1, NLGN3, NLGN4X, NLRP10, NLRP12, NLRP2, NMD3, NME4, NME8, NMT1, NNMT, NNT, NODAL, NOG, NOS1, NOS2, NOTCH1, NPM1, NPPB, NPR3, NR0B1, NR4A3, NR5A1, NRBP2, NRG1, NRG3, NRP1, NSDHL, NSMCE2, NSUN3, NTRK3, NUCKS1, NUDT5, NUFIP1, NUGGC, NUP54, NUP62, NUP93, NUP98, OAS2, OAS3, OAZ1, OGDH, OLAH, OMA1, ONECUT1, OPA1, OPHN1, OPRM1, OR10Z1, OR2D3, OR4C46, OR5T2, OR8J1, OR8U3, OSR1, OSR2, OVOL1, OVOL2, P2RX4, P2RY1, P2RY4, PADI2, PAEP, PAF1, PAFAH1B1, PAGR1, PAPPA, PARK7, PARL, PARP1, PARVA, PAX6, PAX7, PCDHB10, PCID2, PCSK9, PDCD4, PDCL3, PDE3A, PDGFD, PDGFRB, PDHB, PEAK1, PECAM1, PFKFB1, PFN2, PGM1, PGR, PHACTR3, PIAS1, PIK3C2B, PIK3CA, PIK3R1, PIK3R2, PIK3R5, PINK1, PINX1, PIWIL2, PKMYT1, PLA2G12A, PLA2G2F, PLA2G6, PLCE1, PLCH2, PLEK, PLEKHG3, PLG, PLK2, PLOD3, PLSCR3, PLXNB1, PLXNB2, PMEPA1, PNKD, POF1B, POLR1G, POLR2H, POMC, POU4F2, PPARA, PPARD, PPM1E, PPP1R15B, PPP2CA, PPP2R2C, PPP2R3B, PPP2R5B, PPP3CB, PPP4R2, PRAG1, PRDM15, PRKAA1, PRKAR2B, PRKCD, PRKCE, PRKCQ, PRKD2, PRKN, PRMT1, PRNP, PROS1, PROX1, PRPF19, PRRT2, PRSS2, PSEN1, PSMA1, PSMB4, PSMC1, PSMC4, PSMC6, PSMD7, PSMD9, PSME1, PSME2, PSRC1, PTCH2, PTEN, PTF1A, PTH2R, PTK2, PTPN23, PTPRC, PTPRD, PTPRG, PTPRN, PXK, PXN, PYCARD, PYCR2, PYDC1, RAB21, RAB23, RAB26, RABL2A, RAC1, RAC2, RAD9A, RALY, RANBP17, RAP1A, RARA, RASA3, RB1, RBBP4, RBM15B, RBM22, RBP4, RECQL5, RELA, RESF1, REST, RFC1, RFPL1, RFTN1, RHBDD3, RHO, RHOA, RHOQ, RHOT1, RHOV, RIPK3, RIPOR2, RNASE8, RNF187, RNF212, ROR1, RPA2, RPL14, RPL18, RPL26, RPL34, RPS14, RPS26, RPS6KB1, RPS6KB2, RSF1, RSL1D1, RTEL1, RUFY3, RUNDC3A, RUNX2, RYR2, S1PR1, S1PR3, SACK1D, SAG, SAR1B, SCARA5, SCLT1, SCN5A, SCP2, SCRIB, SCT, SDC2, SDC4, SEC13, SEC16A, SEC24D, SELL, SEMA4G, SEMG2, SEPHS1, SERPINE2, SERPING1, SEZ6, SFN, SFRP1, SFRP2, SGPP1, SH2D1A, SIN3A, SIRPA, SIRT1, SIX4, SIX5, SKI, SKOR1, SLC12A5, SLC25A24, SLC28A3, SLC2A2, SLC2A4, SLC2A8, SLC30A3, SLC30A5, SLC30A7, SLC38A7, SLC39A14, SLC44A4, SLC6A1, SLC7A1, SLC8B1, SLC9A1, SLITRK2, SLPI, SMAD1, SMAD7, SMAD9, SMARCB1, SMPD2, SMURF1, SNAI1, SNAPIN, SNCA, SNX13, SNX4, SOCS4, SORBS2, SOX11, SOX4, SOX9, SP1, SP3, SPHK1, SPP1, SPTBN1, SPTBN5, SPTLC1, SPTLC2, SRC, SREBF1, SRI, SRPK1, SRSF4, SRSF6, SRSF7, SRSF9, SSB, SSH1, ST14, STAC3, STAP1, STAT5B, STC1, STK4, STRAP, STS, STX1A, STXBP4, STXBP5L, STYX, SULT2A1, SUMF2, SV2A, SYBU, SYK, SYNE1, SYNGR3, SYNJ2, SYNPO, SYT11, TAC1, TACR2, TADA1, TAF1, TAF10, TAF1A, TBC1D20, TBK1, TBX1, TBX2, TBXA2R, TCERG1, TCHH, TCN2, TET1, TFDP1, TFDP2, TFRC, TGFB1, TGFB2, TGFBR3, THADA, THBS4, THOC1, TIAM1, TIMM10B, TIMP1, TLR2, TLR3, TMEM178A, TMEM43, TMSB15A, TNF, TNFRSF11A, TNNC1, TNRC6C, TOMM5, TRAPPC8, TRAPPC9, TRDMT1, TREM2, TRIM26, TRIM27, TRIM44, TRIM50, TRIM6, TRMT10C, TRPC4AP, TRPM6, TRPV1, TRPV4, TSPOAP1, TSPY1, TSPY2, TSPY4, TTK, TTLL1, TTN, TUBG1, TULP3, TXNDC2, TYW3, U2AF1, UBA52, UBQLN1, UBR5, UBXN2B, UGT1A8, ULK1, UNC13A, UNCX, UPF3B, UQCRH, USP17L2, USP18, USP45, VAMP1, VAMP7, VAMP8, VCP, VCPKMT, VEGFB, VIRMA, VPS13A, VPS18, VPS33B, VPS4B, VSX1, VTCN1, WDR77, WDR90, WDTC1, WNK4, WNT10B, WNT16, WNT2B, WNT3A, WNT5A, WNT9A, XRCC2, XRCC3, XRCC5, XXYLT1, YWHAE, YWHAZ, YY1, ZBTB7B, ZC3HAV1, ZDHHC21, ZFAND2B, ZMIZ1, ZNF268, ZNF366, ZNF385A, ZNF580, ZNF675, ZNF830, ZP4, ZWILCH
Column: bt-30-1-98-supple2.xlsx-GO_BP-Unnamed_103

Genes (1092): A3GALT2, ABCA12, ABCC8, ABHD12, ABL1, ABRA, ACADS, ACAT1, ACE, ACTC1, ACTN4, ADAM17, ADAMTS16, ADAMTS7, ADCY3, ADCY9, ADCYAP1, ADIPOQ, ADIPOR1, ADIPOR2, ADORA2A, ADORA3, ADRA1A, ADRA2C, ADRM1, AGTR2, AHCY, AHR, AIF1, AIMP2, AIRE, AJUBA, AK9, AKR7A2, AKT1, ALDH3B2, ALMS1, ALOX15B, AMOT, ANAPC4, ANG, ANGPT1, ANKRD2, ANKS1B, ANO6, AP1G1, AP1S1, AP2M1, AP3D1, AP3M1, AP4B1, APOA1, APOC1, APOC2, APOL1, APP, APPL1, AQP2, ARC, ARF1, ARFGAP3, ARHGAP27, ARHGAP42, ARHGDIA, ARHGDIG, ARHGEF10, ARHGEF2, ARHGEF28, ARID5B, ARL2BP, ARL5B, ARPP19, ARRB1, ARRB2, ARRDC3, ARSB, ARX, ASB8, ASPM, ATAD3C, ATF2, ATF3, ATF4, ATP1B1, ATP5F1D, ATP5PF, ATP6V0D1, ATP6V1A, ATP6V1D, AURKB, AVPR1A, AXIN2, AZI2, AZU1, B4GALT2, B4GALT5, BAD, BAG3, BARHL1, BAX, BAZ2A, BBC3, BBS4, BBS7, BCL11A, BCL2, BCL2L13, BCL3, BCL6, BCR, BIRC6, BLID, BLM, BLOC1S2, BLOC1S4, BMP7, BOK, BPI, BRCA1, BRIP1, BSN, BTK, BTN3A2, C12orf57, C14orf39, C1QA, C9orf72, CACNG8, CACUL1, CALR, CALY, CAMK4, CAND1, CAPN1, CAPZA3, CASK, CASP8, CASQ1, CATSPERZ, CAV1, CAVIN4, CBL, CBLB, CBLN1, CCDC80, CCL19, CCL21, CCL22, CCL3L1, CCN2, CCN3, CCND1, CCNH, CCR7, CD1A, CD1E, CD2, CD2AP, CD36, CD4, CD44, CD53, CD55, CD63, CD74, CD9, CDA, CDADC1, CDC37L1, CDC42, CDCA8, CDH26, CDK1, CDK5R2, CEACAM1, CELA1, CELSR2, CENPE, CEP152, CEP290, CFC1, CFHR2, CGA, CHEK1, CHI3L1, CHMP4B, CHP1, CHRM4, CHRNA3, CHRNA6, CHRNA7, CHRND, CLCN2, CLCN7, CLIC3, CLIC4, CNGB1, CNOT3, CNOT6, COL11A1, COL18A1, COL1A1, COL2A1, COL4A2, COL5A2, COMMD1, COMP, COP1, COPS3, CORO1A, CPEB2, CPEB4, CPM, CPN1, CPNE1, CPNE7, CPSF1, CPT1A, CPT2, CPTP, CPZ, CRBN, CREB3L4, CREBBP, CRHBP, CRHR1, CRKL, CRY2, CRYAB, CSF2, CSNK1D, CST2, CST6, CTC1, CTH, CTNNB1, CTSA, CTSB, CTSL, CTSS, CTSZ, CX3CL1, CXCL17, CXCL6, CXCR4, CXXC1, CYFIP1, CYLC1, CYP51A1, CYP7B1, CYP8B1, DAAM1, DAXX, DCAF13, DCLK1, DCLRE1C, DCP1B, DCT, DDI2, DDX11, DDX39B, DDX5, DEFB1, DEFB114, DEK, DGUOK, DHODH, DHRSX, DHX9, DISC1, DLAT, DLG1, DLG4, DMD, DMRT1, DNAAF4, DNAAF6, DNASE1L3, DNM2, DNMT1, DNMT3A, DNMT3B, DOCK5, DPAGT1, DPP4, DPY19L2, DRD1, DRD3, DRD4, DSCAM, DSPP, DSTN, DUOX1, DUOX2, DUSP1, DUSP10, DUSP3, DUSP5, DVL1, DVL3, DYNC1LI1, E2F4, E2F7, ECE1, ECEL1, ECT2, EDAR, EDN1, EDN2, EEF2, EGR2, EHD3, EHMT2, EID1, EIF2AK2, EIF2B2, EIF2B3, EIF2D, EIF2S1, EIF4A3, EIF4EBP1, ELF1, ELOC, EN1, ENG, ENHO, ENO3, ENSA, EPHA4, EPM2AIP1, EPN1, EPO, ERBIN, ERCC3, ERCC4, ERN1, ETV1, EVI5L, EVL, EXOSC4, EYA1, EYA2, F11R, F12, F13A1, FABP3, FADD, FAM20C, FAM9A, FANCG, FBLN1, FBXL2, FBXL22, FBXW4, FCER1G, FCGR2B, FDXR, FES, FGB, FGD1, FGD6, FGF10, FGF6, FGF9, FGFR1, FH, FIS1, FKBP1B, FLT3, FMR1, FOXO1, FOXO4, FOXP1, FPGS, FPR1, FSCN2, FTMT, FYB2, FYN, FZD5, G6PD, GABPA, GABRA5, GADD45G, GATA1, GATA3, GBP1, GDF6, GGPS1, GHSR, GLMN, GLRA1, GLRB, GLUL, GMFB, GNA15, GNAI1, GNB1, GNPAT, GOLGA6D, GORASP1, GP9, GPC3, GPD1L, GPER1, GPRASP1, GPSM2, GPX4, GRB7, GREM1, GRK4, GSK3A, GSK3B, GSPT1, GSTO1, GSTP1, GSTZ1, GTF3C3, GUCY1B1, GUCY2D, H1-1, H1-8, H2AX, H3C3, H3C4, H4C1, HACD2, HACL1, HAND2, HASPIN, HBEGF, HBZ, HCAR2, HDAC2, HDAC4, HFE, HGSNAT, HHIP, HIF1A, HIGD1A, HIRA, HJV, HLA-DPB1, HMGA2, HMGB1, HMGB2, HMOX1, HNF1A, HNF1B, HNRNPA2B1, HOXA11, HOXA5, HOXB7, HPN, HRC, HSD17B2, HSF1, HSP90AA1, HSP90AB1, HSPA1A, HSPA1B, HSPH1, HTR1A, HTR2B, HTR2C, HTR3C, HTT, HYAL2, ICAM1, ID2, IDH1, IFITM5, IFNA13, IFNA2, IFNG, IGF1, IKBKG, IL12A, IL1B, IL23A, IL27RA, IL37, IL5, IL6ST, ILDR1, ILK, INHA, INHBA, INKA2, INPP5J, INS, INSIG1, INSM1, INSR, IRAK1, IRGM, IRX2, ITCH, ITGA1, ITGA4, ITGAV, ITGB1, ITIH1, ITPKA, JAKMIP1, JUN, JUP, KANK2, KCNAB2, KCNH1, KCNH3, KCNJ11, KCNJ12, KCNK4, KCTD16, KDM3A, KDM5A, KEAP1, KHK, KIF4B, KIF5A, KIFAP3, KIT, KLF5, KLHL15, KLK1, KLK8, KMT2A, KNG1, KRT10, KRTAP23-1, LAMC1, LARGE1, LBP, LCN2, LEF1, LFNG, LGMN, LGR4, LIF, LILRA4, LINGO2, LMTK2, LPAR3, LPIN2, LPIN3, LPL, LRAT, LSM2, LY96, LYN, LZTS1, M1AP, MACROH2A2, MAGEC2, MAGEL2, MAP1A, MAP2, MAP2K7, MAP3K10, MAP3K11, MAP3K2, MAP3K7, MAP4, MAP9, MAPK1, MAPK14, MAPK15, MAPK3, MAPK8, MASTL, MCAT, MCM2, MDH1, MDK, MDM2, MDM4, MECOM, MECP2, MED1, MED12, MEIKIN, MELTF, MEN1, MET, METRNL, MGAT4D, MID2, MIF, MIMS2, MLH1, MLXIPL, MMP24, MNAT1, MOG, MOSMO, MOXD1, MPHOSPH8, MRE11, MRPL36, MRPS14, MRPS17, MSH2, MSRB2, MST1R, MTERF4, MTMR2, MTMR3, MTNR1B, MTO1, MTOR, MTRF1, MUC20, MUCL1, MUL1, MX1, MYBBP1A, MYC, MYO5A, MYOC, MYOCD, MYOD1, NAB2, NAP1L3, NAT10, NAV3, NBN, NCBP2, NCOR1, NDC1, NDST3, NDUFB1, NDUFB10, NEFL, NEUROD1, NEUROG1, NFASC, NFATC1, NFATC4, NFE2L2, NGF, NIPBL, NKAP, NKD2, NKX2-5, NKX2-6, NKX6-1, NLGN2, NLK, NOD2, NOG, NONO, NOP53, NOP58, NOS1, NOS2, NOTCH1, NOTCH2, NOXA1, NPM1, NPPA, NPPC, NPY1R, NR1H2, NRARP, NSMF, NTN1, NUDT14, NUP54, NUP58, NUP88, NUP93, OAS3, OAZ2, OBSL1, OLIG3, OMD, OPA1, OR2D2, OR4X2, OR5M3, OR6K6, OR8H1, OR8U3, OSCAR, OTC, OXR1, P2RX1, P2RX2, P2RX5, P2RX7, P2RY12, PABIR1, PABPC1, PACSIN2, PAG1, PAK1, PANX1, PARP4, PAX6, PCBD1, PCDHB9, PCK1, PCNA, PCNT, PCSK1N, PCSK9, PDCD10, PDCD11, PDE4B, PDE8A, PDK1, PDPK1, PDX1, PELI1, PF4, PFKFB1, PFN1, PGM5, PGP, PGR, PHF8, PHLDA2, PHOX2B, PIGA, PIK3AP1, PIK3C2A, PIK3C2B, PIK3C2G, PIK3CG, PIN1, PINK1, PKDCC, PLA2G6, PLAC8, PLEK, PLEKHA1, PLEKHA7, PLK2, PLS1, PLXNB3, PMAIP1, PMEPA1, PNP, PNPLA2, POFUT3, POLE4, POLR2D, POLR2I, PON1, PORCN, POU4F3, PPARA, PPARG, PPARGC1B, PPCDC, PPP1R10, PPP1R9A, PPP2R1A, PPP2R3A, PPP2R5C, PPP3CA, PRDM1, PRDM16, PRDM7, PRDX2, PREPL, PRKAA1, PRKAA2, PRKACA, PRKAR1A, PRKCA, PRKCE, PRKD1, PRNP, PROM1, PRXL2A, PSAP, PSAT1, PSEN1, PSMA2, PSMB11, PSMB5, PSMC2, PSMC5, PSMD1, PSMD10, PSMD6, PSMD8, PSME2, PSME4, PTAFR, PTBP1, PTEN, PTGER1, PTK2B, PTK7, PTPN11, PTPN22, PTPN23, PTPRN2, PTPRO, PTPRQ, PTPRS, PUM2, PYCARD, PYHIN1, RAB11A, RAB7B, RABL2B, RAC3, RAN, RANGRF, RAP1B, RARB, RASSF10, RB1, RBBP7, RBCK1, RBM24, RBMXL1, RBPJ, RDH13, RDX, REM1, REN, RET, RFC2, RGN, RGS4, RHBDD3, RHOA, RHOBTB2, RHOC, RHOD, RIGI, RNF157, RNF19A, RNF31, ROCK2, ROR2, RPA1, RPA2, RPL18A, RPL19, RPL23, RPL24, RPL26, RPL27, RPL35A, RPL5, RPS15, RPS27, RPS6KB1, RPS9, RRM1, RSAD2, RTN4RL2, RTP2, RTTN, RUVBL2, RYK, RYR2, S1PR1, SAPCD2, SARS2, SCARB1, SCGB2A1, SCGB3A1, SCN7A, SCRIB, SDC1, SDK2, SEC14L2, SEC16A, SEC23IP, SEC61A1, SEH1L, SEMA4C, SEMA7A, SERINC3, SERPINE1, SET, SFN, SFRP1, SGTA, SH2B1, SH3BP1, SHH, SHLD3, SIN3A, SIPA1L1, SIRAL1, SIRT1, SIRT2, SIX2, SIX3, SIX4, SKP1, SLC22A12, SLC24A4, SLC26A3, SLC27A1, SLC2A5, SLC30A4, SLC34A3, SLC35A3, SLC38A6, SLC45A3, SLC4A5, SLC5A7, SLC6A9, SLC7A2, SLC7A8, SLC8A1, SLC8A2, SLFN11, SLITRK4, SMAD1, SMAD2, SMAD3, SMARCC1, SMCP, SMO, SMPD3, SMURF1, SNAP23, SNAP25, SNCA, SNF8, SOCS2, SOCS5, SOD1, SORT1, SOX21, SOX9, SPAG5, SPHK1, SPRED2, SPTA1, SQLE, SRC, SREBF2, SRPK2, SRPX2, SRSF6, SRSF7, ST6GALNAC5, ST8SIA1, STAT3, STAT6, STC1, STIMATE, STK11, STK3, STK38, STK39, STMN1, STRC, STX11, STXBP1, SUCO, SULT6B1, SUMO1, SUN1, SUN5, SUPT6H, SUV39H2, SYCP3, SYK, SYT1, SYT17, SYT7, SYVN1, TAC1, TAF1, TAOK2, TARBP1, TBC1D1, TBC1D8, TBXT, TCAP, TCF7L2, TDG, TFAP2A, TFAP4, TFDP2, TGFB1, TGFBR1, TGFBR2, TGIF2, THBS1, THOC1, THRA, THY1, TIAM1, TIMM10B, TIMP3, TIPARP, TIRAP, TLR2, TLR3, TLR4, TMEM102, TMEM108, TMEM178A, TMEM231, TMOD4, TMPRSS6, TNC, TNF, TNFRSF11B, TNFRSF13C, TNFRSF21, TNNI1, TNPO1, TNPO2, TP53BP1, TP53INP2, TRADD, TRAK1, TREX1, TRIM2, TRIM27, TRIM32, TRIM6, TRIM62, TRIM71, TRIOBP, TRPA1, TRPV1, TSC1, TSEN54, TSPO, TSPY8, TSPYL1, TTC36, TUBGCP6, TWIST2, TWSG1, UBA5, UBA6, UBB, UBQLN1, UCN, UGDH, UMOD, UNC13D, UPF3A, UQCC3, UROC1, USP51, USP7, VAMP2, VASH2, VAX1, VEGFC, VNN1, VPS11, VPS29, VPS33A, WDR36, WDTC1, WFIKKN2, WLS, WNK1, WNT3A, WNT7A, WNT8B, XBP1, XIAP, XPO1, XRCC3, XRCC6, XRN1, YBX3, YTHDC2, YTHDF2, YWHAB, YWHAG, YY1, ZBTB7A, ZC3H12A, ZC3H3, ZEB2, ZFAT, ZFHX3, ZFP36, ZMAT2, ZMYND8, ZNF205, ZWINT
Column: bt-30-1-98-supple2.xlsx-GO_BP-Unnamed_104

Paper: PMC8724844 (part 50 of 138)
